Paper: PMC13677327
Source: Rummagene, which extracts columns of genes from supplementary tables. Genes are given as human symbols even where the study used another organism, and not in the table's order.

Column: mmc1.docx-0-Gene
Genes (7): CAT, GAPDH, GPX1, IL10, IL6, NFE2L2, SOD1
